Source: Rummagene, which extracts columns of genes from supplementary tables. Genes are given as human symbols even where the study used another organism, and not in the table's order.

Genes (140): UBXN7 SMG9 TET3 PTP4A3 LLGL2 DDA1 MYH6 FGFRL1 NTRK1 KATNA1 COP1 SOX2 TET2 AURKAIP1 TP53 MAP1LC3A TP53TG5 ZNF550 H3-4 HDAC3 ZNF263 TCEANC2 UBC HDAC2 RECQL4 COPS3 ZNF816 PYHIN1 CCP110 CUL5 ZFC3H1 CUL1 VTN ZNF707 RBX1 MYC MOV10 H1-2 DUSP2 FTSJ3 UBE2M RPL18 U2AF1 PNKP MACROH2A1 RPL7 HPSE2 ATR UNG RPS8 COPS5 FEZF1 RPL15 RPS11 MOAP1 XAGE1B KIF18A CEP250 DCLRE1B FOXM1 CFAP20 HLTF SIRT7 COPS6 RPL36AL EXO1 RNF4 MCM10 EGLN3 NR2C2 DTNBP1 RPL13 DCUN1D1 SAMHD1 NEDD8 EPS15 RAG2 PYGO2 DDB1 BCL11B TIMM13 KSR1 H1-1 CPA6 ZNF223 RAG1 CEP162 UBE2D2 UBR5 ZNF462 CUL4A HDAC8 ANP32A RORA ESR1 ATM TET1 PPP2R1A COPS4 PLK1 RPL23A AP2M1 MYO6 KRAS MRPL35 CEP78 NOL9 TERT H3-3A VIRMA ESCO2 ESRRB KIFC3 TOPBP1 PLEKHA4 CCNL2 NUCLEOLIN DYRK2 DCAF15 HDAC1 MAP10 REV1 NF2 MAPK14 CUL4B EPB41L3 DUSP26 PRKDC WDR46 COPS8 MUS81 COPS7B POU5F1 RPL14 ZNF276 PPP2R1B DCAF1 RPL6 H3C1 COPS7A
Column: mcr-21-0477_supplementary_file_3_supps3.xlsx-Sheet1-Unnamed_0
Caption: Click here for additional data file

Genes (117): SMG9 FOXM1 FTSJ3 FGFRL1 MAP1LC3A UBXN7 RECQL4 RNF4 RPS8 DCAF1 VTN EPB41L3 NOL9 MYO6 SIRT7 RPL18 ZNF707 AP2M1 NUCLEOLIN NTRK1 PYHIN1 MUS81 HDAC8 ESR1 LLGL2 CUL5 COP1 MRPL35 PPP2R1A CEP250 TET2 DYRK2 COPS4 EGLN3 UNG UBR5 H1-1 RPL6 PLEKHA4 U2AF1 AURKAIP1 DTNBP1 H1-2 ZNF816 ZFC3H1 COPS7A RAG1 COPS3 BCL11B KATNA1 DDB1 KIFC3 NEDD8 HDAC3 CCNL2 VIRMA MCM10 TET3 DCAF15 H3-3A PTP4A3 HDAC2 CCP110 ATM EPS15 TOPBP1 PPP2R1B CEP162 DDA1 CUL1 KRAS XAGE1B RPL14 TCEANC2 TP53 MOAP1 MOV10 MYH6 PNKP DUSP2 DCUN1D1 H3C1 POU5F1 MYC NR2C2 ZNF263 COPS8 CEP78 CUL4A CFAP20 PLK1 RPL7 TET1 COPS6 PRKDC NF2 WDR46 ANP32A TIMM13 ATR UBE2M HDAC1 DUSP26 TP53TG5 ESCO2 RPL13 MACROH2A1 RAG2 EXO1 SAMHD1 PYGO2 CUL4B RPL15 SOX2 RORA COPS5 MAPK14
Column: mcr-21-0477_supplementary_file_3_supps3.xlsx-Sheet2-Official_Symbol_Interactor_A
Caption: Click here for additional data file

Genes (40): UBR5 FOXM1 RBX1 HLTF NF2 COPS8 BCL11B TERT KATNA1 UBE2D2 DDA1 CUL4A CCNL2 DYRK2 CUL4B HDAC3 CCP110 COPS4 DCAF1 HDAC8 UBC KSR1 COPS3 MAP1LC3A HDAC2 UNG COPS7B MCM10 COPS5 PPP2R1A EXO1 SAMHD1 DDB1 H3C1 CEP78 TET2 COPS6 H3-4 COPS7A HDAC1
Column: mcr-21-0477_supplementary_file_3_supps3.xlsx-Sheet2-Official_Symbol_Interactor_B
Caption: Click here for additional data file

Genes (138): LATS2 HERC3 RAF1 CDK2 SIRT1 ROCK1 STEAP2 KAT2B SENP1 E2F2 TMF1 SKAP2 RANBP9 KIAA1217 SIN3A PIK3CB SCD TCF4 MMP16 BRAF INSIG1 CREBBP ATF6 NCOA2 RPS6KA3 ZNF318 MAPK14 PIAS1 LMAN1 RHOA NCOA6 PRKDC E2F3 PTK2 UBE3A NRIP1 IDI1 KRAS MDM2 PIK3CA GSR REL RCHY1 CDC42 SPCS3 CDK8 UBE2D3 FADS1 MAPK8 DNAJA1 UBA3 SP1 GNAI3 CASP8 NCOA3 ZMIZ1 SMARCC1 NUP214 CHUK NCOR1 ATM ROCK2 SMARCA2 CDKL5 CTNNB1 EVI5 RB1 GSK3B BARD1 SEC24D ITGAV BRCA1 NLGN4X MED1 CDKN1B KDM3A SOS2 AKAP12 CDC14B CREB1 KAT7 AKT3 ZFHX4 HIP1 UNC13B PTPN9 DNAJB9 CRISP1 NR2C2 PAWR IGF1R PGM3 KDM4C APPL1 CDC6 NPEPPS NPAT SLC38A2 PDPK1 TRPS1 AR ZBTB10 HMGCR MAP2K1 CCNE2 CTDSP2 APPBP2 CDK14 PIAS3 PTPN21 SNURF NRAS IQGAP2 HMGCS1 PIAS2 HSP90AA1 PIK3CG CREB3L2 NGLY1 NCOA4 EGFR TPD52 SOS1 SRY DHX15 MAPK1 MAP2K4 SLC30A7 H2BC21 ALPG DYNLL2 DHCR24 CPD SMAD4 RNF6 UBE2J1 EP300 PLCB1
Column: mcr-21-0477_supplementary_file_5_supps5.xlsx-Sheet1-VPRBP_High_AR_UP; mcr-21-0477_supplementary_file_5_supps5.xlsx-Sheet2-Unnamed_0
Caption: Click here for additional data file

Genes (92): CREB3 SCNN1A RAD9A CTDSP1 MAP2K2 POU2F1 FAM174B KLK2 RNASE4 CCND3 HSD17B14 TESK1 RRP12 SLC25A11 AKR1B1 CDKN1A PARK7 DPH1 ARAF AZGP1 KLK4 NR0B2 CASP9 SRP19 TGFB1I1 AHSG CEBPA BABAM2 SUMO1 DSTN MAPK3 HRAS PDGFA XPA DCTN3 SRF PELP1 KRT8 AP2M1 BAG1 SDF2 GNAZ ACAD10 GNRH1 CMTM2 CREB3L4 GSTP1 UBC CREB3L3 BANF1 PIN1 IFI35 XRCC6 TNFRSF1A IKBKG HDAC7 RBM10 GTF2F1 PKN1 SHBG CATSPER2 ADRM1 COASY ATF4 SDC4 RXRB ESRRA KRT18 SPDEF CDK11B CARM1 EHMT2 KLK3 GNAI2 PEX6 DDT FXYD3 GNL1 STXBP2 GSN MT2A RAC1 ERBB2 PLCB3 STUB1 RBPMS DBI PRDX1 BAD MMP13 KRT19 FKBP4
Column: mcr-21-0477_supplementary_file_5_supps5.xlsx-Sheet1-VPRBP_High_AR_Down
Caption: Click here for additional data file

Genes (48): PIAS1 NCOA6 GSK3B SIN3A HERC3 ATF6 ZBTB10 SENP1 BRAF MED1 CREB3L2 ROCK2 NCOA3 NR2C2 LMAN1 APPBP2 MAPK1 CTNNB1 NPEPPS PIK3CB KDM3A SMARCC1 SIRT1 UBE3A CREB1 PRKDC EP300 SOS1 PDPK1 RNF6 PIK3CA CPD CREBBP MAPK8 NCOA2 SP1 EGFR SLC30A7 SOS2 ZNF318 KAT7 ITGAV REL HMGCR RPS6KA3 PTK2 TMF1 NPAT
Column: mcr-21-0477_supplementary_file_5_supps5.xlsx-Sheet1-Correlated_Gene
Caption: Click here for additional data file

Genes (136): EGFR SDF2 GTF2F1 ABCE1 HES1 ATM GLRX ORM2 QSOX1 TESK1 MRPS27 TMPRSS2 SERPINI1 TNFRSF1A FAM13A ORM1 BTD SCAP THRA SORD STK39 STXBP2 PNPLA4 NPEPPS FXYD3 HK2 PTGS2 ACAD10 EIF3I ELF3 KLF5 BANF1 RBPMS CDC6 KLK4 SMS AKT1 NDRG1 ERBB3 C1orf21 SOX4 APPBP2 KLK2 KIAA1217 COASY UBC PIGR BABAM2 ALPG PPP2R5D IFI35 ESRRA NLGN4X IGF1R MED1 GRB10 PMEPA1 SLC25A11 NME7 UGT2B15 CDKN1A VEGFA HSD17B11 ACP3 UBE2D3 DDC PRPS1 AKR1C3 ATF6 PTPN9 CRISP1 KLK3 NPAT PRKCD PNRC1 KCNH2 GNL1 EEF1AKMT3 ATP2B4 SERPINB5 MMP13 SNAI2 EYA2 SPDEF XPA CCNG2 SUOX SCNN1A FOXA1 FAM174B CYCS FKBP5 DDT DHX15 PGC MUC1 MYC DBI RELA NUP214 IL1R1 HNRNPA1 ZFHX4 AP2M1 PTPRM PEX6 RNASE4 IGFBP3 AKR1B1 H2BC21 ZNF559 CDKL5 KRT8 AHSG JUN PMAIP1 CD4 RBMX VAPA HLA-E SUSD6 ZCCHC9 CITED2 ANAPC10 NCOA2 MT2A PRAME SMARCA2 NKX3-1 KRT18 CPT2 CDH2 PIN1 ZBTB16 TRPS1 LIFR
Column: mcr-21-0477_supplementary_file_4_supps4.xlsx-Sheet1-Gene_set
Caption: Click here for additional data file

Genes (89): BRAF SOS1 HSP90AA1 PDGFC AKT3 PDGFD PDGFB PTEN TCF7L2 PIK3CG AKT1 GRB2 INSRR FGFR2 CREB3 CCNE2 BAD MAP2K2 CHUK CREB3L2 PIK3R1 PIK3CB PIK3CD ATF4 FGFR1 E2F2 MTOR AKT2 HRAS SRD5A2 TCF7 HSP90AB1 ERBB2 E2F1 CDKN1A FOXO1 GSK3B RELA NFKBIA CREB5 ARAF RAF1 RB1 KLK3 CCNE1 CREB3L1 HSP90B1 PDPK1 MAPK1 KRAS EGFR NFKB1 NKX3-1 PIK3R5 CREB3L4 IKBKG CREBBP PIK3R2 CREB1 LEF1 CASP9 CCND1 CREB3L3 MAPK3 INS IKBKB CTNNB1 MDM2 PIK3R3 PDGFRA IGF1R TGFA GSTP1 SOS2 TP53 PDGFA CDK2 NRAS PIK3CA TCF7L1 IGF1 PDGFRB E2F3 EP300 BCL2 EGF CDKN1B MAP2K1 AR
Column: mcr-21-0477_supplementary_file_4_supps4.xlsx-Sheet1-Unnamed_1
Caption: Click here for additional data file

Genes (17): SDC4 BARD1 SERPINI1 DPH1 MMP16 MYC TULP4 SCNN1A CTBP1 PIK3R3 PRKD1 FN1 DDC SLC29A1 ST7 BCHE CDK8
Column: mcr-21-0477_supplementary_file_4_supps4.xlsx-Sheet1-Unnamed_2
Caption: Click here for additional data file

Genes (83): TSC22D1 ALDH1A3 UGDH HSD17B14 STK39 HOMER2 PLPP1 ELL2 TMPRSS2 KLK2 SRP19 SMS KRT19 GSR MAF B2M ZBTB10 PDLIM5 UAP1 LIFR IQGAP2 AKAP12 SEC24D ADAMTS1 PHYH ACSL3 DNAJB9 APPBP2 STEAP4 ADRM1 KLK4 IDI1 SNAP25 ELOVL5 SELENOP PALM2AKAP2 CAMKK2 SLC38A2 GUCY1A1 B4GALT1 NDRG1 H1-0 PGM3 ABCC4 SORD NKX3-1 CDC14B DBI ACTN1 ORM2 KRT8 DHCR24 TPD52 SAT1 MYL12A RBM10 C1orf21 INPP4B KLK3 FKBP5 PMEPA1 RAB4A PTPN21 LMAN1 KLF4 DCTN3 HPGD ID2 HES6 HERC3 ITGAV TNFAIP8 UNC13B CPD SGK1 PIAS1 HMGCS1 AZGP1 SPDEF ABHD2 SLC26A2 VAPA SCD
Column: mcr-21-0477_supplementary_file_4_supps4.xlsx-Sheet1-Unnamed_3
Caption: Click here for additional data file

Genes (31): GNRH1 PIK3CA AKT1 PTK2 PLCB1 PLCG1 PLCB2 SRC GNAZ PELP1 FOS MAPK1 MAPK3 GNAI1 RAF1 AR GNAI3 GNB1 CDC42 GNAO1 CREB1 SHBG HRAS RAC1 PLCG2 GNAI2 MAP2K2 GNG2 PIK3R1 MAP2K1 PLCB3
Column: mcr-21-0477_supplementary_file_4_supps4.xlsx-Sheet1-Unnamed_4
Caption: Click here for additional data file

Genes (61): MED1 UBE2I FHL2 GSN XRCC5 KDM1A PRKDC PRDX1 PA2G4 BRCA1 HNRNPA1 PIAS1 CDKN2A XRCC6 TMPRSS2 FKBP4 CTDSP1 NCOA4 RANBP9 PIAS4 CDK11B SVIL PELP1 CTNNB1 PATZ1 CTDSP2 LATS2 UBE3A RPS6KA3 SNURF TCF4 SRF MAK CCND3 KLK3 TMF1 TGIF1 NCOA2 NCOA6 APPL1 CASP8 CMTM2 TGFB1I1 KDM3A KLK2 AKT1 VAV3 NRIP1 PTK2B PAWR UBA3 HIP1 CDK6 ZNF318 AR CCND1 KDM4C NKX3-1 ZMIZ1 PIAS3 CARM1
Column: mcr-21-0477_supplementary_file_4_supps4.xlsx-Sheet1-Unnamed_5
Caption: Click here for additional data file

Genes (53): KLK2 SIRT1 KAT7 DNAJA1 MDM2 NR3C1 GSK3B SRY RXRG NCOA2 SENP1 POU2F1 ZMIZ2 HOXB13 CARM1 GATA2 TMPRSS2 SRC KAT5 APPBP2 REL RACK1 CREBBP RXRB TRIM24 MAPK14 EGR1 PKN1 SMARCC1 NR2C1 HDAC1 AR MAP2K6 SPDEF JUN EHMT2 MAP2K4 HDAC7 CEBPA KLK3 SMARCA2 NR0B1 NCOA1 MAPK8 RXRA EP300 FOXO1 HSP90AA1 RCHY1 NR2C2 SMARCE1 PDE9A KAT2B
Column: mcr-21-0477_supplementary_file_4_supps4.xlsx-Sheet1-Unnamed_6
Caption: Click here for additional data file

Genes (10): STEAP2 PPIP5K1 SKAP2 TES MET PGC CDK14 UGT1A1 CDH2 CATSPER2
Column: mcr-21-0477_supplementary_file_4_supps4.xlsx-Sheet1-Unnamed_7
Caption: Click here for additional data file

Genes (27): PIAS1 ACSL3 APPBP2 SLC30A7 MAP7 INSIG1 CRLS1 HMGCR EVI5 DYNLL2 KLK2 MAF TMEM50A CAMKK2 UBE2J1 ATXN3 SPCS3 FADS1 ZBTB10 BMPR1B GNAI3 MED28 MTERF4 ELK4 NGLY1 RRP12 KLK3
Column: mcr-21-0477_supplementary_file_4_supps4.xlsx-Sheet1-Unnamed_8
Caption: Click here for additional data file

Genes (90): NCOA4 BAG1 FKBP4 BUB1B-PAK6 PAK6 EFCAB6 CCND1 DSTN PIAS3 PIK3R2 JUN BMF HDAC1 SUMO1 CAV1 CCNE1 ROCK1 PTEN TGFB1I1 KDM1A PLPP1 RNF4 CTNNB1 KAT7 NR0B2 MDM2 NCOR2 CDC42 PRDX1 STAT3 TLE5 PTK2 NCOA2 NR2C2 NCOA3 RAC1 CALR SP1 RLN1 BRCA1 AKT1 KAT2B KLK3 RHOB CREBBP CREB1 FLNA NCOR1 RELA SRC FHL2 PATZ1 RACK1 EP300 ETV5 EGFR CDKN1A RB1 PIAS1 STUB1 UBE3A PIAS4 RNF6 ZNF318 AR CARM1 LIMK2 PIAS2 SMARCE1 SMAD4 KAT5 ROCK2 RAD9A ZMIZ1 RNF14 FOXO1 PARK7 DAXX GSK3B SIN3A SMAD3 RHOA PSMC3IP UBE2I NCOA1 PIK3R1 TGIF1 SIRT1 RAN RUNX2
Column: mcr-21-0477_supplementary_file_4_supps4.xlsx-Sheet1-Unnamed_9
Caption: Click here for additional data file

Genes (126): POLR2H KCNN4 RAD51C TEAD3 NADSYN1 RIN1 GPX1 DHRS3 ITGA3 IGFBP7 BBC3 TSKU ARAP1 ISYNA1 DNAI3 CDIP1 GSS LRPAP1 IER5 ISCU CLP1 TSLIG3C KLHDC7A TUBB6 SLC12A4 SERTAD1 VWCE KRT8 TNFAIP8 NINJ1 FBN2 ZNF219 GPR87 SLC4A11 NDUFV3 APOBEC3H TP53I3 CDKN1A GRHL3 DUSP14 HRAS BAX TRIAP1 MUC2 NKAIN4 PRKAB1 EPS8L2 AEN PADI4 FDXR SESN2 RABGGTA NTPCR CEL BCL2L1 MAP3K12 UTP3 ASTN2 SYNC SEMA3B EID2B EI24 BLOC1S2 PPP1R3C ZNF337 BLCAP SLC25A45 GPC1 CPSF4 PARD6G DGKA HES1 PHLDA3 S100A2 IGDCC4 MLF2 EFNB1 DDB2 SFN PRRG2 TRIP6 ACTA2 POU3F1 TSPAN11 SRA1 NUPR1 ORAI3 ZNF385A KRT15 CYSRT1 BTG1 TLCD1 TP53 SULF2 ADIRF PRKD2 PHPT1 RPS27L PIDD1 RPS19 EFCAB10 ZNF564 EML2 APOD TRAF4 AMZ2 PLXNB2 PCNA CCDC90B SYTL1 COL7A1 GDF15 GABARAPL2 DNAJB5 TMEM243 RGMA RRAD OBSL1 ITPKC PDE4C SAC3D1 MFGE8 ABCB6 NHLH2 HEXIM1 SFXN5
Column: mcr-21-0477_supplementary_file_6_supps6.xlsx-Sheet1-DOWN
Caption: Click here for additional data file

Genes (83): ZNF79 ARFGEF2 CPEB2 FBXW7 POLH SESN1 VCAN PPFIBP1 FCHO2 STX6 AGBL5 EPM2AIP1 PRKAB2 TRUB1 SMAD5 SNX2 CDC42SE1 ACER2 CNOT6 TRIM32 PLK2 MAST4 SOCS4 CFLAR YAP1 USP15 KIAA1217 E2F7 MON2 ASCC3 SUSD6 SLC46A1 TMEM64 LIMA1 SUPT7L GNAS SCRIB SCN2A APAF1 F5 STAT3 PBLD PPM1D REV3L PMAIP1 CYFIP2 RALGAPB LNPEP CHST14 BRMS1L GCH1 TGS1 GNAI1 KLHL12 XPC TMEM68 TANC1 CMBL TMEM63B ZNF37A ZC3HAV1 BCL9L PARD6B MBD5 IRF2BPL ARHGAP42 PPP4R3A UQCC1 LPXN SLC30A1 TNFRSF10A ZMAT3 MFAP3L PANK1 TP53INP1 ZNF561 TMEM131 TLR3 MGRN1 AKAP9 CSNK1G1 TET2 PTEN
Column: mcr-21-0477_supplementary_file_6_supps6.xlsx-Sheet1-UP
Caption: Click here for additional data file

Genes (32): CEL CYSRT1 APOD EPS8L2 NTPCR CDIP1 TRIAP1 TNFAIP8 DDB2 GPX1 EI24 PHPT1 RRAD RPS19 GDF15 CDKN1A SLC12A4 BAX BBC3 IGFBP7 PCNA ZNF337 PLXNB2 NINJ1 RPS27L PHLDA3 TRAF4 AEN BLOC1S2 ASTN2 SAC3D1 SERTAD1
Column: mcr-21-0477_supplementary_file_6_supps6.xlsx-Sheet1-33_genes
Caption: Click here for additional data file

Genes (338): APOD CCM2 TOLLIP GATC KRT2 TRMT44 SUN2 ZMAT3 TRIM22 OR2G3 TRIM32 MSGN1 PEX5L GLT6D1 ZNF319 TAFA2 GCNT4 DENND1B LMNA INSM1 ZNF561 USPL1 GASK1B CDKN1A CHD9 MTHFD1L PHPT1 DTWD1 MECR RRAD MLLT11 IL21R SLC34A3 ZNF423 CIAO2B RNF20 ATF3 GSE1 SDAD1 COL18A1 TNFRSF10A HOATZ ZNF212 ZBTB7B ZNF524 IFT81 XPC BTG3 AGFG1 PHLDA3 PPP2R3A COX6A1 BTG2 BAIAP2 CDH16 TJP1 C9orf152 TSPO COQ4 TPRKB RCL1 TRIM5 DNAH12 CALML5 GDNF FAM227B TMEM14C CLIC6 TYMS SAC3D1 MDM2 CEP85L ESRP2 CCDC51 SLC30A1 PTP4A1 SEMA3C CDS1 EPHX1 AEN SESN1 CCNG1 B4GALT3 TOP6BL RBM14-RBM4 USB1 FBXW7 RDH11 LENEP TNFRSF10D GDF15 MAMDC4 STK11 OR52E8 MSTN BUB1B OVGP1 CEP250 ANP32D CFAP144 TRAF4 LCA5 CADM2 DBT DYNLT4 METRNL SNRPN BLOC1S2 RIMS1 TPCN1 GRHL1 EPS8L2 SMG6 SCARB2 PLA2G4F ALDH2 EME1 ALDH3A1 ARID1A POU5F1B CSNK1A1 ZNF337 MED21 HEXB SERTAD1 HSPA9 TM7SF3 ACTN1 GCC2 CYP4F3 BBC3 PRKAG2 PTPRU RAP2B IGFL3 EDA2R DDB2 ERBB2 SFSWAP RANGAP1 SLC12A4 EXTL3 TMED9 TRUB2 NTPCR BTBD19 HAAO RASEF SSH3 NAB2 HERC5 CCDC183 SEC11C RBBP5 LSM3 COBL CBFA2T2 S100A10 RNF208 DRAM1 RALGDS CAPNS2 LIMK2 UBAC2 ZNF398 SPR RPS27L CDC42SE1 PCNA XRN1 FOXB2 CES2 GADD45A CROT PPP2CB CLCN3 CAPN2 TMA7 ZNF79 KRTAP19-2 C1QTNF12 KAT6A ACY3 DUSP2 RPS19 EDDM3A ABHD12 IDH2 HGFAC AJM1 NDUFAF8 SULT1A1 FER1L6 PTPRR CREG1 TUT1 HSPA4L TEPSIN ASTN2 TFAP2C DISP1 DCP1B GUCA2A SLC25A13 RBM14 NOTCH1 SAMD11 SDC4 IRF2BP2 ZNF507 BTG4 RBBP8NL INPP4A ALDH3B2 GPX1 TNFRSF10B TMEM183A C1orf198 CDS2 SEL1L3 FITM2 FBXO22 TET3 FIZ1 MTF2 CCDC30 SKI PANK2 GNAT1 RAB11FIP1 JAG1 NINJ1 FAM47E SERINC5 GPR107 CYSRT1 XPO5 GTF3C2 RUFY3 ADA2 ADRB2 FOXN1 KRTAP19-1 STK17A MRPL27 WFS1 CEL PPP4R3A RFX7 HOPX LUC7L2 LIF VOPP1 NFATC3 TMEM230 DNAJC5B PROM2 PMAIP1 ARHGEF3 ANKFN1 RRM2B KRTAP5-6 PLK3 RNF149 PPM1D PLXNB1 RDH12 ARID3A AMN1 FNBP1 PLK2 TRIAP1 AFF4 M6PR TMEM184A P4HB NUMA1 POLH CDIP1 MTAP YBX3 MAP4K4 OSBPL3 MTA2 ZNF208 CYB5R1 EI24 SPATA18 CFAP45 MCAT PCF11 UBALD2 ACOX3 OR2G2 PTPRF C1orf74 ACTB SMARCD2 SERPINB5 AEBP2 KCNJ15 IGFBP7 GRHL2 REV3L BAX RABL6 PCSK6 CALM1 TMEM250 TNFAIP8 TP53INP1 ASTL ENC1 MDM4 PRDM1 TMEM135 B4GALT7 EDN2 SLC16A11 ERP27 ATXN3 PLXNB2 CIPC RNF224 TENT5A CPEB2 ZNF823 B4GALT1 LRTOMT ANKRD31 CHMP3 PDXDC1 MFAP3L ZNF33B CARD14 GAS7 ADD3 TNS3
Column: mcr-21-0477_supplementary_file_2_supps2.xlsx-Sheet1-Gene_Symbol; mcr-21-0477_supplementary_file_2_supps2.xlsx-Sheet2-Unnamed_6; mcr-21-0477_supplementary_file_2_supps2.xlsx-Sheet3-List_of_genes
Caption: Click here for additional data file

Paper: PMC9381113
